Paper: PMC4351735
Gene lists read by software from the paper's tables and supplementary files (Rummagene). Names were converted to human gene symbols, whatever the organism studied; row order is not kept.

Column: v1.xml-TABLE_1-New_Name
Genes (14): HSPD1, CRYAA, HSPH1, HSPA4, DNAJB1, HSPB1, HSPB8, HSPA9, HSPB6, HSPA8, HSPE1, HSP90AB1, HSPA5, HSPB2
